Paper: PMC3689607
Gene lists read by software from the paper's tables and supplementary files (Rummagene). Names were converted to human gene symbols, whatever the organism studied; row order is not kept.

Column: 1755-8794-6-22-S3.xls-Tab_finale-Unnamed_2
Caption: vs. controls, 41 of which were up-regulated (Fold Change – FC = 2.5-10) and **3**  Additional file 3Rank product list results and clusters for Gene Ontology categories  Click here for file
Genes (55): ADCY1 ADGRE1 APP ATF5 AUTS2 BAG3 BCL11A BEX4 BLK CD38 CD9 CDC42BPA CNR1 CTNNA2 CYB5R2 DPYD EIF1AY FERMT2 FHOD3 FOXO3 FYN GHR GIMAP5 GIMAP6 GPX7 GSTM3 HSPA1B IGL IL12B IL1R2 INPP5F IVD JUP KCNMA1 LAMP5 LEF1 LPAR6 MCTP2 MEIS2 NINJ2 NOTCH2 NTN3 P3H2 PRKCH PRL PTPRK RBMS1 RBPMS RPS4Y1 SERPINB1 SERPINB10 SPART ST3GAL6 TMEM100 WFDC2
